Source: Rummagene, which extracts columns of genes from supplementary tables. Genes are given as human symbols even where the study used another organism, and not in the table's order.

Genes (232): AOC3 AGRP MERTK KITLG CCL28 CCL11 CCL25 ICAM3 GLB1 CXCL8 AXIN1 IGFBP3 VASN LY75 CLEC6A TNFRSF10A KRT19 CD5 ITM2A TCN2 ADM VEGFA DCBLD2 SULT1A1 SH2D1A MBL2 CD40 ITGA11 SPARCL1 REG1A STC1 MEGF9 PLTP MFAP5 CD6 MET CCL5 CCL4 CD84 TNFSF10 ST6GAL1 CEACAM8 CCL18 LPL IGFBP6 LILRB4 XCL1 IDUA IL18 CKAP4 CCL23 NOTCH1 CXCL11 ADA CLEC4A NRP1 CLEC7A MMP12 CD4 TF APOM PAPPA CST3 PGF ENG CA3 COL18A1 CRTAC1 GLO1 HCLS1 LEP LILRB1 LYVE1 IFNLR1 CDCP1 DECR1 DNER CXCL10 AMBP PROC SORT1 MASP1 HAVCR1 ITGB6 PRSS2 MGMT DCTN1 REN TNFRSF13B TIMD4 CNDP1 VCAM1 DCN MILR1 AREG CST5 ACE2 C1QTNF1 PRELP IRAK1 IL7R SIRT2 CHL1 CD8A THBS4 CTRC TRIM21 LAMP3 STAMBP TNFSF12 PRSS8 CTSL CES1 CXCL6 SERPINA5 HGF FETUB PRDX1 F7 SERPINA7 CXCL9 SOD2 TIMP1 BTN3A2 COMP HNMT IL16 FCRL6 SH2B3 CCL20 SRC ANG VSIG2 GP1BA CXCL1 F11 ICAM1 OSMR LILRB2 EFEMP1 TNXB VEGFD FCGR3B CCL17 FAM3B MMP7 MARCO C2 CCL19 CA4 CD244 PRSS27 PIK3AP1 TNFRSF9 NCAM1 PLXNB2 TEK ANGPTL3 PAM TGFBR3 NCR1 CD83 KIT CCL14 IL36R CLEC4C TREM1 SELL CXCL5 TPSAB1 HEXIM1 LTA TNFRSF11B KLRD1 CR2 OSM HAO1 TNFSF14 TNF ZBTB16 CDH1 PPP1R9B HSD11B1 STK4 LILRB5 THBS2 FCN2 PRDX5 DPP4 PTX3 DPP10 EIF4G1 CXADR IL7 TGM2 CX3CL1 CA1 SIT1 TNC PSIP1 PLXNA4 PTPRS ANGPT1 SERPINA12 IKBKG GAS6 FABP2 PCOLCE CLEC4D NTF4 NID1 SAA4 TIE1 CD46 CFHR5 IL6 THPO CLEC4G BOC DFFA TNFSF11 CCL3 ITGA6 CDSN TGFBI FCGR2A RIGI IL10 SPON2 LAG3 TRAF2 TNFRSF11A
Column: 12879_2025_11973_MOESM4_ESM.docx-0-Proteins

Genes (46): CCL28 NCR1 CFHR5 ACE2 TPSAB1 IL10 VSIG2 ADA TNFRSF13B TRAF2 MFAP5 CCL17 PRDX5 CD8A CCL25 COMP CEACAM8 IKBKG CCL2 IL12B IL6 HAO1 CXCL9 TNF REN TIMD4 CNDP1 CCL13 HAVCR1 SELL SAA4 TNFSF11 MMP10 IL7R CCL8 GLO1 LTA ANG IDUA SULT1A1 CCL19 CSF1 MBL2 MILR1 LEP IL6R
Column: 12879_2025_11973_MOESM5_ESM.docx-0-Protein

Paper: PMC12619434
